Gene lists read by software from the paper's tables and supplementary files (Rummagene). Names were converted to human gene symbols, whatever the organism studied; row order is not kept.

Genes (124): ABCA7, ABCB9, AJUBA, AMT, APBA1, APEH, APOC1, APOE, ARFGEF2, ARHGAP15, ARIH2, ARL6IP4, ARMH3, ATF7IP, ATXN2L, BCAM, BCL11A, BCL3, BLOC1S3, BSN, C14orf93, CADM2, CAMKV, CBLC, CDHR4, CEP57, CHST10, CLASRP, CLPTM1, CLU, COL7A1, CR1, DAG1, DCC, DENND4A, DPP4, DPP8, DSG2, EFL1, EFNA5, ELOVL7, EPHA1, ERBB3, ERCC8, ESR2, EXOC3L2, EXOC4, GBF1, GEMIN7, GNAT1, GPT, HAUS4, HLA-DRB5, IGDCC4, IKZF4, INTS14, IP6K2, JMJD1C, KATNAL2, KCNH1, KCNIP2, KDM4A, KMT5A, LAMB2, LINGO1, LRP1B, LRRN2, MAML2, MAML3, MAPT, MDM4, MEF2C, MON1A, MS4A6E, MSANTD1, MTMR2, MTRFR, NCKIPSD, NDUFAF2, NECTIN2, NEGR1, NFIB, NFIX, NKPD1, NPC1, OGA, OGFOD2, PFKFB4, PITPNM2, PLBD1, PPP1R16A, PPP2R2D, PSD, PTK2B, QRICH1, RBM6, REEP3, RELB, RHOA, RILPL2, RNF123, RPS26, SBNO1, SEMA3F, SEMA6D, SH2B1, SLC24A4, SLC26A6, SLC38A3, SLC4A10, SMIM15, SNX29, SORL1, STAU1, SUOX, TEAD1, TOMM40, TRAIP, TRAPPC6A, TTLL11, TUFM, USP4, ZFTRAF1, ZSWIM6
Column: 11357_2021_484_MOESM2_ESM.xlsx-Sheet1-Unnamed_4
Caption: and 37 SNPs in GWAS of AD, totaling 206 GW significant associations (Supplementary Table **S2**)  (XLSX 63 kb)

Genes (28): ARHGAP27, BACE2, BCAR3, CR1, DLG2, DOCK3, EPHA5, HLA-DQA1, HLA-DRA, IMPDH2, INTS9, KANSL1, LUZP2, MAD1L1, MAP4, MEIOSIN, MTHFD1, NECAB1, NRXN1, NSF, PLEKHM1, RAP1A, RARB, SMARCC1, SPRED2, USP8, WNT3, ZBTB25
Column: 11357_2021_484_MOESM1_ESM.xlsx-Sheet1-Unnamed_4
Caption: one pleiotropic test, i.e., Fisher’s method and/or omnibus test (Table 1 and Supplementary Table **S1**)  (XLSX 25 kb)

Paper: PMC8572080
